Gene lists read by software from the paper's tables and supplementary files (Rummagene). Names were converted to human gene symbols, whatever the organism studied; row order is not kept.

Genes (9): ATP5PF F10 F12 F2 F3 F5 F7 F8 F9
Column: biomimetics-11-00057.nxml-Table_2-Fun

Genes (10): ATP5PF F10 F11 F12 F2 F3 F5 F7 F8 F9
Column: biomimetics-11-00057.nxml-Table_3-Fun; biomimetics-11-00057.nxml-Table_4-Fun

Paper: PMC12838780
